Gene lists read by software from the paper's tables and supplementary files (Rummagene). Names were converted to human gene symbols, whatever the organism studied; row order is not kept.

Genes (6): CCL2, CCL3, CCL4, CX3CL1, CXCL10, CCL5
Column: 12974_2018_Article_1220.nxml--Chemokines
Caption: each group regardless of age and between the two groups at 3, 6, and 1**2**  Longitudinal chemokine levels in all fractions of BBB modelsWTCX3CL1Abluminal lysatesCCL2PB lysatesLuminal lysatesCCL3CCL4M2CCL5CXCL10

Paper: PMC6001165
